Source: Rummagene, which extracts columns of genes from supplementary tables. Genes are given as human symbols even where the study used another organism, and not in the table's order.

Genes (1049): ABCA1, ABCB1, ABCC4, ABCG1, ABHD17C, ABHD3, ABR, ABTB2, ABTB3, ACSL4, ACSM3, ACTB, ACTG1, ACTN1, ADAM28, ADARB1, ADGRE2, ADGRE5, ADGRG5, ADGRG6, AFF2, AFF3, AHCYL2, AHNAK, AHR, AHRR, AIG1, AKAP13, AKAP19, AKR1C3, ALCAM, ALDH1A1, ALDH2, ANGPT1, ANKH, ANKRD6, ANLN, ANP32E, ANTXR2, ANXA1, ANXA2, AOAH, AP1S3, APBB2, APOLD1, APP, AREG, ARHGAP10, ARHGAP11A, ARHGAP11B, ARHGAP21, ARHGAP25, ARHGAP26, ARHGAP31, ARHGAP32, ARID5B, ARL15, ARL4C, ARL6IP1, ARSI, ASAP1, ASPM, ATAD2, ATAD5, ATF3, ATF7IP2, ATP10A, ATP11A, ATP2B1, ATP2C1, ATP5IF1, ATP5MC1, ATP5MC3, ATP8B4, AURKB, AUTS2, AVP, AXL, AZU1, BAALC, BACH2, BAHCC1, BANK1, BARD1, BASP1, BBS9, BCAR3, BCL2, BEX1, BHLHE40, BID, BIRC5, BLM, BLVRB, BMP2K, BOLA3, BRCA1, BRCA2, BRIP1, BTG2, BUB1, BUB1B, C11orf96, C12orf75, C1QBP, C1QTNF4, CABLES1, CACNA1D, CACNB2, CACNB4, CACYBP, CALCRL, CALM2, CALN1, CALR, CAMK1D, CAMKMT, CARD11, CARMIL1, CASK, CAST, CAT, CCDC112, CCDC150, CCDC200, CCDC50, CCDC7, CCL3, CCNA2, CCNB1, CCNB2, CCND3, CCNE2, CCSER1, CCT5, CCT6A, CD44, CD48, CD52, CD63, CD69, CD74, CD83, CD9, CDC25C, CDC42BPA, CDC42BPB, CDC45, CDC6, CDCA2, CDCA3, CDCA4, CDCA5, CDCA8, CDK1, CDK4, CDKN1A, CDKN1C, CDKN2D, CDR2, CDT1, CEBPA, CEBPB, CEBPD, CELF2, CENPE, CENPF, CENPH, CENPK, CENPM, CENPN, CENPP, CENPU, CENPW, CENPX, CEP112, CEP126, CEP128, CEP152, CFD, CHAF1A, CHEK1, CHRM3, CHST11, CIITA, CIP2A, CIT, CITED2, CITED4, CKB, CKS1B, CKS2, CLEC11A, CLEC7A, CLSPN, CLU, CMTM8, CNKSR3, COBLL1, COL24A1, CORO1A, COTL1, CPED1, CPPED1, CPQ, CPVL, CRACD, CRADD, CREB5, CRHBP, CRIM1, CRIP1, CRPPA, CRYBG1, CSF1, CSF3R, CSGALNACT1, CSKMT, CST3, CTDSPL, CTNNAL1, CTNNBL1, CTSG, CUBN, CXCL2, CXCL3, CXCL8, CXCR4, CYB5D2, CYBA, CYRIA, CYTH3, CYTL1, DAAM1, DACH1, DAD1, DAPP1, DCLK2, DDI2, DDIT4, DENND1A, DEPTOR, DGKD, DGKH, DHFR, DHRS3, DIAPH2, DIAPH3, DISC1, DIXDC1, DLG2, DNA2, DNAH14, DNAJC6, DNAJC9, DNM3, DNMT1, DNPH1, DOCK1, DOCK10, DOCK3, DOCK4, DOCK5, DPH6, DPP10, DPYSL3, DSCC1, DST, DTL, DTYMK, DUSP1, DUSP2, DUSP5, DUSP6, DUT, DYNC2H1, DYNLL1, E2F1, E2F8, EBF1, ECE1, ECT2, EEF1B2, EEPD1, EGR1, EIF3A, EIF5A, ELANE, ELL2, ELMO1, ELN, ELOVL6, ELOVL7, ELP4, EMCN, EMILIN2, EMP1, EMP3, ENOX1, ENPP2, EPB41L2, EPB41L3, EPS8, EPSTI1, EREG, ERG, ESCO2, ESR1, ETV3, ETV6, EVI5, EXO1, EXOC6B, EXT1, FABP5, FAM107B, FAM13A, FAM89A, FANCA, FANCC, FANCD2, FANCI, FBXL20, FBXO5, FBXW7, FCGRT, FCHSD2, FEN1, FER, FERMT3, FGD4, FGFR1, FHIT, FHL1, FIGN, FKBP4, FLT3, FNDC3B, FOS, FOSB, FOSL1, FOSL2, FOXM1, FOXO1, FREM1, FRY, FTH1, FXN, FYB1, GADD45A, GADD45B, GALNT14, GALNT3, GALNTL6, GAPDH, GAS2, GAS7, GATA2, GCNT2, GEM, GINS2, GLRX, GLRX5, GLUL, GMNN, GMPR, GNAI1, GNG2, GNG7, GPAT3, GPC5, GPC6, GPHN, GPR137C, GPR183, GRAMD1B, GRB10, GRK3, GRK5, GSN, GSTP1, GTSE1, GYPC, H1-0, H1-10, H1-2, H1-3, H1-4, H1-5, H2AC11, H2AC12, H2AC13, H2AC14, H2AC16, H2AC17, H2AC20, H2AC6, H2AX, H2AZ1, H2BC11, H2BC9, H3-3B, H3C10, H3C2, H3C3, H3C4, H3C7, H3C8, H4C3, H4C8, HBB, HCST, HDAC9, HDX, HEBP1, HELLS, HEMGN, HERPUD1, HFM1, HGF, HIP1, HIVEP3, HLA-DPA1, HLA-DPB1, HLA-DQA1, HLA-DQB1, HLA-DRA, HLA-DRB1, HLF, HLTF, HMGA1, HMGB1, HMGB2, HMGN2, HMGN5, HNRNPA2B1, HNRNPAB, HNRNPLL, HOPX, HSP90AA1, HSP90AB1, HSP90B1, HSPA1A, HSPA5, HSPA8, HSPD1, HSPE1, HSPH1, ICAM1, ID1, ID2, IER2, IER3, IFI6, IFITM3, IGF2R, IGFBP2, IGFBP7, IGLL1, IKZF2, IL12RB2, IL1RAP, IL7, IMMP2L, INCENP, INPP4B, IQCJ-SCHIP1, IQGAP3, IRF1, IRF8, ISG15, ISOC2, ITGA2, ITGA9, ITGAL, ITGB2, ITGB8, ITM2C, ITPR2, JAM3, JAZF1, JUN, JUNB, KCNQ5, KHDRBS2, KIAA1328, KIAA1958, KIF11, KIF14, KIF15, KIF20B, KIF23, KIF4A, KIFC1, KIT, KLF2, KLF4, KLF6, KNL1, KSR1, L3MBTL4, LARGE1, LCA5, LCP1, LDHA, LDLRAD4, LEPR, LGALS1, LHFPL6, LIG1, LIMCH1, LITAF, LMNA, LMNB1, LMO4, LPCAT3, LRIG1, LRMDA, LRRC4C, LRRC75A, LRRC8C, LSP1, LST1, LXN, LYAR, LYN, LYZ, MACC1, MAD2L1, MAFF, MAGI2, MAGI3, MAK, MALRD1, MALT1, MAMDC2, MAML2, MAN1A1, MANF, MAP2K1, MAP2K2, MAP3K8, MARCHF3, MARCKS, MARCKSL1, MAST4, MASTL, MB21D2, MBOAT2, MCL1, MCM3, MCM4, MCM5, MCM6, MCM7, MCOLN2, MCTP1, MCTP2, MDFIC, MDK, MDM2, ME1, MECOM, MED12L, MEF2A, MEF2C, MEIS1, MELK, MGST1, MICOS10, MIF, MIPOL1, MKI67, MLF1, MLLT3, MMRN1, MMS22L, MND1, MOB1B, MOB3B, MOK, MPC2, MPO, MPP7, MPST, MRPL12, MRPS34, MT-CO2, MT-CO3, MT-ND5, MT2A, MTCL1, MTHFD1L, MTSS1, MXD3, MYADM, MYBL2, MYC, MYH10, MYO1D, MYO1E, MYO1F, MZB1, NAA38, NAALADL2, NAMPT, NASP, NAV1, NBEA, NCALD, NCAPG, NCAPG2, NCAPH, NCKAP1, NCS1, NDC1, NDC80, NDUFS5, NEDD4L, NEDD9, NEGR1, NEK11, NEK2, NFIA, NFIL3, NFKB1, NFKBIA, NFKBIZ, NHSL1, NIBAN1, NKAIN2, NLGN1, NME1, NME4, NOP10, NOS1AP, NPDC1, NPW, NR4A1, NR4A2, NR4A3, NRG4, NRGN, NRXN3, NUCKS1, NUCLEOLIN, NUF2, NUP62CL, NUSAP1, OASL, OAT, ODC1, ORC1, ORC6, OSBPL3, OTULINL, P2RY14, P2RY8, PA2G4, PACRG, PAG1, PALD1, PALM2AKAP2, PAM, PARD3, PARD3B, PARP8, PBX1, PCBP3, PCDH9, PCLAF, PCNA, PCSK5, PDE3B, PDE4B, PDE4D, PDE5A, PDE7A, PDE7B, PDGFA, PDGFD, PDIA6, PDLIM1, PDLIM5, PDZD2, PDZD8, PEAK1, PECAM1, PFN1, PHGDH, PHLDA2, PHLDB2, PHTF1, PIEZO2, PIK3AP1, PIK3CD, PIK3R1, PIK3R5, PIP4K2A, PIP5K1B, PITPNC1, PKM, PLAC8, PLAGL1, PLAUR, PLCB1, PLCB4, PLD1, PLD4, PLEK, PLIN2, PLXDC2, PMAIP1, POLA1, POLE, POLE2, POLQ, POLR2L, POU2F2, PPIA, PPIF, PPM1H, PPM1L, PPP1R12B, PPP1R16B, PPP1R9A, PPP2R2B, PPP2R3A, PRAG1, PRAM1, PRC1, PRDM16, PRDX1, PRDX2, PRELID1, PREX2, PRIM2, PRKAR2B, PRKCA, PRKCB, PRKCE, PRKDC, PRKG1, PRKG2, PRKN, PROM1, PRR11, PRR16, PRSS57, PRTN3, PSD3, PSTPIP2, PTGS2, PTK2, PTMA, PTMS, PTPN14, PTPRD, PTPRE, PTPRJ, PTPRM, PTTG1, PUDP, PXDN, QTMAN, RAB11FIP1, RAB27B, RAB31, RAB32, RACGAP1, RAD51, RAD51AP1, RAD51B, RAN, RANBP1, RANBP17, RAP1GAP2, RAPGEF1, RASA3, RASAL2, RASGRP3, RASSF8, RBL1, RBM47, RBPMS, RCAN3, RCSD1, REXO2, RFX2, RFX3, RFX8, RGCC, RGS1, RGS2, RHBDL3, RHEX, RHOB, RIF1, RIN2, RIPOR3, RNF130, RNF150, RNF220, RNLS, RORA, RPL22L1, RPS6KA2, RPS6KA5, RPS6KA6, RRAD, RRM1, RRM2, RTTN, RUNX2, RUNX3, RXFP1, S100A10, S100A11, S100A4, S100A6, S100Z, SAE1, SAMD12, SAMD4A, SAMHD1, SAMSN1, SAT1, SBF2, SCD5, SCML4, SDF2L1, SEC24D, SEL1L3, SELL, SEMA4D, SERPINB1, SERPINB8, SERPINB9, SERPINE1, SERPINE2, SETBP1, SFMBT1, SFMBT2, SGCZ, SGIP1, SGPP1, SH3BGRL3, SH3BP5, SH3GL3, SHCBP1, SHROOM4, SIPA1L1, SKA3, SKAP1, SKI, SLC12A6, SLC15A4, SLC22A15, SLC2A1, SLC2A13, SLC2A3, SLC38A1, SLC39A11, SLC39A8, SLC41A2, SLC43A2, SLC44A1, SLC66A2, SLC7A5, SLC8A3, SLCO3A1, SLCO5A1, SMC1A, SMC2, SMC4, SMIM14, SMIM24, SMYD3, SNCA, SNED1, SNRPG, SNTB1, SOCS3, SOD1, SORBS1, SORL1, SOS1, SOX4, SPC25, SPECC1, SPI1, SPINK2, SPIRE1, SPNS3, SPOCK3, SPRED1, SPRED2, SPSB1, SRGN, SRM, SSX2IP, ST3GAL6, ST8SIA6, STARD9, STAT1, STAT4, STIL, STK32B, STK33, STMN1, STON2, STOX2, STPG2, STXBP5, SULF2, SUMF1, SUPT16H, SUPT3H, SVIL, SYNGR1, SYTL3, TACC3, TAF4B, TAFA2, TAMALIN, TANC1, TANC2, TASL, TBC1D32, TBC1D8, TCEAL2, TCF4, TCF7L2, TENT5A, TESC, TEX14, TFDP1, TFPI, TFRC, TGFB1, TGFBR2, THRB, TIGAR, TIMP1, TIMP3, TIPARP, TK1, TLE4, TMEM117, TMEM131L, TMEM14B, TMEM14C, TMEM163, TMEM164, TMEM200A, TMPO, TMSB10, TMSB4X, TMTC2, TNFAIP3, TNFAIP8, TNFSF13B, TNIK, TOMM40, TOP2A, TOX, TPI1, TPK1, TPM1, TPM4, TPST1, TPX2, TRERF1, TRHDE, TRIM2, TRIM24, TROAP, TSC22D3, TSPAN14, TSPAN5, TSPOAP1, TTC27, TTC28, TTC7A, TTK, TTLL7, TUBA1A, TUBA1B, TUBA1C, TUBB, TUBB2A, TUBB4B, TUBB6, TXK, TXNIP, TYMS, UBAC1, UBASH3B, UBE2C, UBE2E2, UBE2S, UGCG, UGGT2, UHRF1, UNG, UPP1, UROD, UST, VASP, VCL, VEGFA, VIM, VWDE, WDFY3, WDHD1, WDR49, WDR62, WDR76, WRN, WT1, WWC2, WWOX, XKR6, XRCC2, YBX1, ZBTB16, ZBTB20, ZC3H12B, ZC4H2, ZCCHC7, ZEB1, ZEB2, ZFP36, ZFP36L1, ZFP36L2, ZFYVE28, ZGRF1, ZHX3, ZMYND8, ZNF331, ZNF367, ZNF385D, ZNF438, ZNF503, ZNF704, ZNF804A, ZNF804B, ZSWIM5, ZWINT
Column: 41588_2026_2751_MOESM4_ESM.xlsx-Table_S9_-_DEA_IMP_vs_HSC1-Supplementary_Table_9_Differential_gene_expression_analysis_for_IFN_-treated_IMP_versus_IFN_-treated_HSC1

Genes (1121): AHR, AIRE, ALX1, ALX3, ALX4, ANHX, AR, ARGFX, ARID3A, ARID3B, ARID3C, ARID5A, ARID5B, ARNT, ARNT2, ARX, ASCL1, ASCL2, ATF1, ATF2, ATF3, ATF4, ATF6, ATF6B, ATF7, ATOH1, ATOH7, BACH1, BACH2, BARHL1, BARHL2, BARX1, BARX2, BATF, BATF3, BBX, BCL11A, BCL11B, BCL6, BCL6B, BHLHA15, BHLHE22, BHLHE23, BHLHE40, BHLHE41, BMAL1, BPTF, BSX, CDC5L, CDX1, CDX2, CDX4, CEBPA, CEBPB, CEBPD, CEBPE, CEBPG, CENPB, CIC, CLOCK, CPEB1, CREB1, CREB3, CREB3L1, CREB3L2, CREB3L4, CREB5, CREBL2, CREBZF, CREM, CRX, CTCF, CTCFL, CUX1, CUX2, CXXC1, CXXC4, CXXC5, DBP, DBX1, DBX2, DDIT3, DLX1, DLX2, DLX3, DLX4, DLX5, DLX6, DMBX1, DMRT1, DMRT2, DMRT3, DMRTA1, DMRTA2, DMRTB1, DMRTC2, DNMT1, DPF1, DPF3, DPRX, DRGX, DUX4, DUXA, E2F1, E2F2, E2F3, E2F4, E2F5, E2F6, E2F7, E2F8, EBF1, EBF2, EBF3, EBF4, EGR1, EGR2, EGR3, EGR4, EHF, ELF1, ELF2, ELF3, ELF4, ELF5, ELK1, ELK3, ELK4, EMX1, EMX2, EN1, EN2, EOMES, EPAS1, ERF, ERG, ESR1, ESR2, ESRRA, ESRRB, ESRRG, ESX1, ETS1, ETS2, ETV1, ETV2, ETV3, ETV3L, ETV4, ETV5, ETV6, ETV7, EVX1, EVX2, FBXL19, FERD3L, FEV, FEZF1, FEZF2, FIGLA, FLI1, FOS, FOSB, FOSL1, FOSL2, FOXA1, FOXA2, FOXA3, FOXB1, FOXB2, FOXC1, FOXC2, FOXD1, FOXD2, FOXD3, FOXD4, FOXD4L1, FOXD4L3, FOXD4L4, FOXD4L5, FOXD4L6, FOXE1, FOXE3, FOXF1, FOXF2, FOXG1, FOXH1, FOXI1, FOXI2, FOXI3, FOXJ1, FOXJ2, FOXJ3, FOXK1, FOXK2, FOXL1, FOXL2, FOXM1, FOXN1, FOXN2, FOXN3, FOXN4, FOXO1, FOXO3, FOXO4, FOXO6, FOXP1, FOXP2, FOXP3, FOXP4, FOXQ1, FOXR1, FOXR2, FOXS1, GABPA, GATA1, GATA2, GATA3, GATA4, GATA5, GATA6, GBX1, GBX2, GCM1, GCM2, GFI1, GFI1B, GLI1, GLI2, GLI3, GLI4, GLIS1, GLIS2, GLIS3, GMEB1, GMEB2, GRHL1, GRHL2, GSC, GSC2, GSX1, GSX2, GTF3A, HAND1, HAND2, HBP1, HDX, HES1, HES2, HES4, HES5, HES6, HES7, HESX1, HEY1, HEY2, HEYL, HHEX, HIC1, HIC2, HIF1A, HINFP, HLF, HLX, HMBOX1, HMG20A, HMG20B, HMGA1, HMGA2, HMX1, HMX2, HMX3, HNF1A, HNF1B, HNF4A, HNF4G, HOMEZ, HOXA1, HOXA10, HOXA11, HOXA13, HOXA2, HOXA3, HOXA4, HOXA5, HOXA6, HOXA7, HOXA9, HOXB1, HOXB13, HOXB2, HOXB3, HOXB4, HOXB5, HOXB6, HOXB7, HOXB8, HOXB9, HOXC10, HOXC11, HOXC12, HOXC13, HOXC4, HOXC5, HOXC6, HOXC8, HOXC9, HOXD1, HOXD10, HOXD11, HOXD12, HOXD13, HOXD3, HOXD4, HOXD8, HOXD9, HSF1, HSF2, HSF4, HSF5, HSFX1, HSFX2, HSFY1, HSFY2, IKZF1, IKZF2, IKZF3, INSM1, IRF1, IRF2, IRF3, IRF4, IRF5, IRF6, IRF7, IRF8, IRF9, IRX1, IRX2, IRX3, IRX4, IRX5, IRX6, ISL1, ISL2, ISX, JDP2, JRKL, JUN, JUNB, JUND, KDM2A, KDM2B, KLF1, KLF10, KLF11, KLF12, KLF13, KLF14, KLF15, KLF16, KLF17, KLF2, KLF3, KLF4, KLF5, KLF6, KLF7, KLF8, KLF9, KMT2A, LBX1, LBX2, LCOR, LCORL, LEF1, LHX1, LHX2, LHX3, LHX4, LHX5, LHX6, LHX8, LHX9, LIN28A, LIN28B, LIN54, LMX1A, LMX1B, LYL1, MAF, MAFA, MAFB, MAFF, MAFG, MAFK, MAX, MAZ, MBD2, MBNL2, MECOM, MECP2, MEF2A, MEF2B, MEF2C, MEF2D, MEIS1, MEIS2, MEIS3, MEOX1, MEOX2, MESP1, MESP2, MGA, MITF, MIXL1, MLX, MLXIP, MLXIPL, MNT, MNX1, MSANTD3, MSC, MSGN1, MSX1, MSX2, MTF1, MTF2, MXD1, MXI1, MYB, MYBL1, MYBL2, MYC, MYCN, MYF5, MYF6, MYNN, MYOD1, MYOG, MYPOP, MYRF, MYT1L, MZF1, NAIF1, NANOG, NANOGP8, NEUROD1, NEUROD2, NEUROD4, NEUROD6, NEUROG1, NEUROG2, NEUROG3, NFAT5, NFATC1, NFATC2, NFATC3, NFATC4, NFE2, NFE2L1, NFE2L2, NFE2L3, NFIA, NFIB, NFIC, NFIL3, NFIX, NFKB1, NFKB2, NFYA, NFYB, NFYC, NHLH1, NHLH2, NOBOX, NOTO, NPAS2, NR1D1, NR1D2, NR1H2, NR1H3, NR1H4, NR1I2, NR1I3, NR2C1, NR2C2, NR2E1, NR2E3, NR2F1, NR2F2, NR2F6, NR3C1, NR3C2, NR4A1, NR4A2, NR4A3, NR5A1, NR5A2, NR6A1, NRF1, NRL, OLIG1, OLIG2, OLIG3, ONECUT1, ONECUT2, ONECUT3, OSR1, OSR2, OTP, OTX1, OTX2, OVOL1, OVOL2, PATZ1, PAX1, PAX2, PAX3, PAX4, PAX5, PAX6, PAX7, PAX8, PAX9, PBX1, PBX2, PBX3, PBX4, PDX1, PGR, PHF1, PHOX2A, PHOX2B, PITX1, PITX2, PITX3, PKNOX1, PKNOX2, PLAG1, PLAGL1, PLAGL2, POGK, POU1F1, POU2F1, POU2F2, POU2F3, POU3F1, POU3F2, POU3F3, POU3F4, POU4F1, POU4F2, POU4F3, POU5F1, POU5F1B, POU6F1, POU6F2, PPARA, PPARD, PPARG, PRDM1, PRDM14, PRDM4, PRDM5, PRDM6, PRDM9, PROP1, PROX1, PROX2, PRRX1, PRRX2, PTF1A, RARA, RARB, RARG, RAX, RAX2, RBAK, RBPJ, RBPJL, REL, RELA, RELB, REST, RFX1, RFX2, RFX3, RFX4, RFX5, RFX6, RFX7, RFX8, RHOXF1, RHOXF2, RHOXF2B, RORA, RORB, RORC, RREB1, RUNX1, RUNX2, RUNX3, RXRA, RXRB, RXRG, SALL4, SCRT1, SCRT2, SEBOX, SHOX, SHOX2, SIX1, SIX2, SIX3, SIX4, SIX5, SIX6, SKOR1, SKOR2, SMAD1, SMAD3, SMAD4, SMAD5, SMAD9, SNAI1, SNAI2, SNAI3, SOHLH2, SOX1, SOX10, SOX11, SOX12, SOX13, SOX14, SOX15, SOX17, SOX18, SOX2, SOX21, SOX3, SOX30, SOX4, SOX5, SOX6, SOX7, SOX8, SOX9, SP1, SP2, SP3, SP4, SP5, SP6, SP7, SP8, SP9, SPDEF, SPI1, SPIB, SPIC, SPZ1, SREBF1, SREBF2, SRF, SRY, ST18, STAT1, STAT2, STAT3, STAT4, STAT5A, STAT5B, STAT6, TAL1, TAL2, TBP, TBPL2, TBR1, TBX1, TBX10, TBX15, TBX18, TBX19, TBX2, TBX20, TBX21, TBX22, TBX3, TBX4, TBX5, TBX6, TCF12, TCF21, TCF3, TCF4, TCF7, TCF7L1, TCF7L2, TCFL5, TEAD1, TEAD2, TEAD3, TEAD4, TEF, TERF2, TET1, TET3, TFAP2A, TFAP2B, TFAP2C, TFAP2D, TFAP2E, TFAP4, TFCP2, TFCP2L1, TFDP1, TFDP2, TFDP3, TFE3, TFEB, TFEC, TGIF1, TGIF2, TGIF2LX, TGIF2LY, THAP1, THAP11, THAP12, THRA, THRB, TIGD1, TIGD2, TIGD6, TLX1, TLX2, TLX3, TOPORS, TP53, TP63, TP73, TPRX1, TRPS1, TWIST1, TWIST2, UBP1, UNCX, USF1, USF2, VAX1, VAX2, VDR, VENTX, VEZF1, VSX1, VSX2, WT1, XBP1, XPA, YBX1, YBX2, YBX3, YY1, YY2, ZBED1, ZBTB1, ZBTB12, ZBTB14, ZBTB17, ZBTB18, ZBTB2, ZBTB20, ZBTB22, ZBTB26, ZBTB3, ZBTB32, ZBTB33, ZBTB37, ZBTB42, ZBTB43, ZBTB44, ZBTB45, ZBTB48, ZBTB49, ZBTB6, ZBTB7A, ZBTB7B, ZBTB7C, ZEB1, ZEB2, ZFHX2, ZFHX3, ZFP1, ZFP14, ZFP28, ZFP3, ZFP41, ZFP42, ZFP57, ZFP64, ZFP69, ZFP69B, ZFP82, ZFP90, ZFX, ZFY, ZHX1, ZIC1, ZIC2, ZIC3, ZIC4, ZIC5, ZIK1, ZIM2, ZIM3, ZKSCAN1, ZKSCAN2, ZKSCAN3, ZKSCAN5, ZKSCAN7, ZNF10, ZNF100, ZNF101, ZNF114, ZNF12, ZNF121, ZNF124, ZNF132, ZNF133, ZNF134, ZNF135, ZNF136, ZNF140, ZNF141, ZNF143, ZNF146, ZNF154, ZNF157, ZNF16, ZNF169, ZNF17, ZNF174, ZNF175, ZNF177, ZNF18, ZNF180, ZNF181, ZNF182, ZNF184, ZNF189, ZNF19, ZNF197, ZNF2, ZNF200, ZNF202, ZNF205, ZNF211, ZNF212, ZNF213, ZNF214, ZNF22, ZNF222, ZNF223, ZNF224, ZNF225, ZNF23, ZNF232, ZNF235, ZNF24, ZNF248, ZNF25, ZNF250, ZNF254, ZNF257, ZNF26, ZNF260, ZNF263, ZNF264, ZNF266, ZNF267, ZNF273, ZNF274, ZNF276, ZNF28, ZNF280A, ZNF281, ZNF282, ZNF283, ZNF284, ZNF285, ZNF287, ZNF296, ZNF3, ZNF30, ZNF300, ZNF302, ZNF304, ZNF311, ZNF317, ZNF32, ZNF320, ZNF322, ZNF324, ZNF324B, ZNF329, ZNF331, ZNF333, ZNF334, ZNF335, ZNF337, ZNF33A, ZNF33B, ZNF34, ZNF341, ZNF343, ZNF345, ZNF35, ZNF350, ZNF354A, ZNF354B, ZNF354C, ZNF37A, ZNF382, ZNF383, ZNF384, ZNF385D, ZNF394, ZNF396, ZNF398, ZNF41, ZNF410, ZNF415, ZNF416, ZNF417, ZNF418, ZNF419, ZNF423, ZNF425, ZNF429, ZNF430, ZNF431, ZNF432, ZNF433, ZNF436, ZNF439, ZNF44, ZNF440, ZNF441, ZNF442, ZNF443, ZNF444, ZNF445, ZNF449, ZNF45, ZNF454, ZNF460, ZNF467, ZNF468, ZNF479, ZNF480, ZNF483, ZNF484, ZNF485, ZNF486, ZNF487, ZNF490, ZNF492, ZNF496, ZNF501, ZNF502, ZNF506, ZNF513, ZNF519, ZNF524, ZNF525, ZNF527, ZNF528, ZNF529, ZNF530, ZNF534, ZNF540, ZNF543, ZNF547, ZNF548, ZNF549, ZNF550, ZNF552, ZNF554, ZNF555, ZNF557, ZNF558, ZNF561, ZNF562, ZNF563, ZNF564, ZNF565, ZNF566, ZNF567, ZNF570, ZNF571, ZNF573, ZNF574, ZNF580, ZNF582, ZNF584, ZNF585A, ZNF586, ZNF587, ZNF594, ZNF595, ZNF596, ZNF597, ZNF605, ZNF610, ZNF611, ZNF613, ZNF614, ZNF615, ZNF616, ZNF619, ZNF620, ZNF621, ZNF626, ZNF627, ZNF641, ZNF649, ZNF652, ZNF653, ZNF655, ZNF660, ZNF662, ZNF667, ZNF669, ZNF671, ZNF674, ZNF675, ZNF677, ZNF680, ZNF681, ZNF682, ZNF684, ZNF69, ZNF691, ZNF692, ZNF695, ZNF7, ZNF701, ZNF704, ZNF705G, ZNF707, ZNF708, ZNF71, ZNF711, ZNF713, ZNF714, ZNF716, ZNF730, ZNF736, ZNF737, ZNF74, ZNF740, ZNF749, ZNF75A, ZNF75D, ZNF76, ZNF764, ZNF765, ZNF766, ZNF768, ZNF77, ZNF770, ZNF771, ZNF774, ZNF776, ZNF777, ZNF778, ZNF780A, ZNF782, ZNF783, ZNF784, ZNF785, ZNF786, ZNF787, ZNF789, ZNF79, ZNF790, ZNF791, ZNF792, ZNF793, ZNF799, ZNF8, ZNF805, ZNF808, ZNF81, ZNF816, ZNF821, ZNF823, ZNF84, ZNF846, ZNF85, ZNF860, ZNF875, ZNF879, ZNF880, ZNF891, ZNF90, ZNF93, ZNF98, ZSCAN1, ZSCAN16, ZSCAN22, ZSCAN23, ZSCAN26, ZSCAN29, ZSCAN30, ZSCAN31, ZSCAN4, ZSCAN5A, ZSCAN5C, ZSCAN9, ZZZ3
Column: 41588_2026_2751_MOESM4_ESM.xlsx-Table_S14_-_IMP_vs_HSC-Supplementary_Table_14_Differential_transcription_factor_motif_enrichment_analysis_between_IMPs_and_HSCs_under_IFN_treatment; 41588_2026_2751_MOESM4_ESM.xlsx-Table_S21_-_Pre_vs_IFNa_HSC-Supplementary_Table_21_Differential_transcription_factor_motif_enrichment_analysis_between_baseline_and_IFN_-treated_HSCs

Genes (130): AHR, BHLHE23, BPTF, CDX1, CDX2, CXXC1, EGR3, ELF3, ELF5, ELK4, ESR2, ESRRA, ESRRB, ESRRG, ETV6, FERD3L, GCM1, GLIS2, GLIS3, GRHL2, HOXA11, HOXC10, HOXC11, HOXC12, HOXC9, HOXD10, HOXD12, HOXD9, IKZF3, INSM1, IRX6, KLF10, KLF3, MBD2, NFE2L2, NFE2L3, NR2C1, NR2F2, NR4A1, NR4A2, NR4A3, NR5A1, NR5A2, OSR2, PPARA, RARA, RARB, RARG, RBAK, REST, RFX2, RREB1, RUNX1, SMAD1, SMAD3, SMAD5, SP4, SPI1, SPIB, SREBF1, STAT6, VEZF1, ZFP14, ZHX1, ZIK1, ZIM2, ZKSCAN5, ZNF101, ZNF114, ZNF133, ZNF135, ZNF141, ZNF177, ZNF181, ZNF182, ZNF19, ZNF197, ZNF202, ZNF211, ZNF212, ZNF274, ZNF281, ZNF287, ZNF304, ZNF311, ZNF322, ZNF329, ZNF343, ZNF35, ZNF37A, ZNF382, ZNF383, ZNF41, ZNF415, ZNF431, ZNF444, ZNF45, ZNF484, ZNF502, ZNF506, ZNF519, ZNF548, ZNF574, ZNF596, ZNF619, ZNF621, ZNF662, ZNF675, ZNF682, ZNF69, ZNF695, ZNF708, ZNF716, ZNF749, ZNF75A, ZNF768, ZNF770, ZNF774, ZNF778, ZNF780A, ZNF786, ZNF791, ZNF792, ZNF793, ZNF799, ZNF805, ZNF84, ZNF880, ZNF93, ZSCAN30
Column: 41588_2026_2751_MOESM4_ESM.xlsx-Table_S15_-_RFX2_Motifs-Supplementary_Table_15_Motifs_identified_in_peaks_linked_with_RFX2_via_motif_scanning_with_FIMO

Genes (110): ARID5A, BARX1, CRX, DMRTA1, DMRTC2, FOS, FOSL1, FOSL2, FOXA3, FOXB1, FOXC2, FOXD3, FOXE1, FOXF1, FOXF2, FOXG1, FOXI1, FOXQ1, GFI1B, GSC, GSC2, IKZF2, IRX1, IRX3, JDP2, JUN, JUNB, JUND, MEF2A, MEF2C, MEF2D, MGA, NFE2, NFE2L2, NFE2L3, NR1H4, NR1I3, NR6A1, OTX2, PITX1, PITX2, PITX3, PLAG1, POU4F1, POU4F2, POU4F3, POU5F1, PRDM9, RFX2, RHOXF2, RHOXF2B, RORB, SALL4, SCRT1, SCRT2, SMAD4, SOX14, SP1, SPI1, TFAP2A, TOPORS, TPRX1, ZBTB37, ZFP69B, ZFX, ZFY, ZNF10, ZNF135, ZNF181, ZNF182, ZNF19, ZNF212, ZNF222, ZNF224, ZNF254, ZNF260, ZNF287, ZNF30, ZNF302, ZNF320, ZNF334, ZNF337, ZNF341, ZNF383, ZNF416, ZNF419, ZNF443, ZNF483, ZNF519, ZNF525, ZNF527, ZNF529, ZNF561, ZNF571, ZNF580, ZNF584, ZNF615, ZNF621, ZNF660, ZNF662, ZNF749, ZNF770, ZNF774, ZNF784, ZNF79, ZNF84, ZNF85, ZNF875, ZNF90, ZSCAN22
Column: 41588_2026_2751_MOESM4_ESM.xlsx-Table_S15_-_RFX2_Motifs-Unnamed_10

Genes (169): ANHX, ARID3B, ATF1, ATF2, ATF7, BATF, BATF3, CDX1, CDX4, CREB3, CREB3L4, CREB5, CREBL2, DDIT3, DMRT1, DMRT3, DMRTA1, DMRTA2, DMRTC2, ETV2, ETV6, FOSB, FOXC2, FOXG1, FOXH1, FOXP3, FOXQ1, GFI1B, GTF3A, HMGA1, HMGA2, HOXC10, HOXC12, HOXC9, HOXD10, HOXD9, IRF1, IRF2, IRF3, IRF4, IRF5, IRF7, IRF8, IRF9, KLF9, LCOR, LCORL, LEF1, LHX3, LIN54, LYL1, MSGN1, MYB, NFATC2, NFATC3, NFATC4, OLIG3, PBX2, POU3F3, PRDM1, PRDM6, RBAK, RBPJ, RBPJL, RFX3, RFX7, RREB1, RUNX1, RUNX3, SOX3, SPI1, SPIB, SPIC, SRF, SRY, STAT2, TCF7L1, TEAD3, TERF2, TOPORS, XPA, YY1, ZBTB17, ZBTB43, ZBTB6, ZBTB7A, ZFP28, ZFP41, ZFP42, ZFP69, ZFP69B, ZFP82, ZFP90, ZIM3, ZKSCAN2, ZKSCAN5, ZNF124, ZNF175, ZNF180, ZNF182, ZNF184, ZNF19, ZNF212, ZNF213, ZNF22, ZNF225, ZNF235, ZNF266, ZNF274, ZNF285, ZNF287, ZNF331, ZNF334, ZNF34, ZNF341, ZNF35, ZNF354B, ZNF37A, ZNF394, ZNF398, ZNF41, ZNF415, ZNF419, ZNF432, ZNF433, ZNF442, ZNF445, ZNF45, ZNF467, ZNF484, ZNF487, ZNF492, ZNF527, ZNF534, ZNF548, ZNF558, ZNF561, ZNF573, ZNF574, ZNF586, ZNF596, ZNF597, ZNF613, ZNF620, ZNF669, ZNF677, ZNF701, ZNF705G, ZNF708, ZNF71, ZNF713, ZNF716, ZNF736, ZNF75D, ZNF768, ZNF770, ZNF774, ZNF776, ZNF782, ZNF785, ZNF79, ZNF793, ZNF823, ZNF84, ZNF879, ZNF98, ZSCAN1, ZSCAN4, ZZZ3
Column: 41588_2026_2751_MOESM4_ESM.xlsx-Table_S15_-_RFX3_Motifs-Supplementary_Table_15_Motifs_identified_in_peaks_linked_with_RFX3_via_motif_scanning_with_FIMO

Genes (1122): AHR, AIRE, ALX1, ALX3, ALX4, ANHX, AR, ARGFX, ARID3A, ARID3B, ARID3C, ARID5A, ARID5B, ARNT, ARNT2, ARX, ASCL1, ASCL2, ATF1, ATF2, ATF3, ATF4, ATF6, ATF6B, ATF7, ATOH1, ATOH7, BACH1, BACH2, BARHL1, BARHL2, BARX1, BARX2, BATF, BATF3, BBX, BCL11A, BCL11B, BCL6, BCL6B, BHLHA15, BHLHE22, BHLHE23, BHLHE40, BHLHE41, BMAL1, BPTF, BSX, CDC5L, CDX1, CDX2, CDX4, CEBPA, CEBPB, CEBPD, CEBPE, CEBPG, CENPB, CIC, CLOCK, CPEB1, CREB1, CREB3, CREB3L1, CREB3L2, CREB3L4, CREB5, CREBL2, CREBZF, CREM, CRX, CTCF, CTCFL, CUX1, CUX2, CXXC1, CXXC4, CXXC5, DBP, DBX1, DBX2, DDIT3, DLX1, DLX2, DLX3, DLX4, DLX5, DLX6, DMBX1, DMRT1, DMRT2, DMRT3, DMRTA1, DMRTA2, DMRTB1, DMRTC2, DNMT1, DPF1, DPF3, DPRX, DRGX, DUX4, DUXA, E2F1, E2F2, E2F3, E2F4, E2F5, E2F6, E2F7, E2F8, EBF1, EBF2, EBF3, EBF4, EGR1, EGR2, EGR3, EGR4, EHF, ELF1, ELF2, ELF3, ELF4, ELF5, ELK1, ELK3, ELK4, EMX1, EMX2, EN1, EN2, EOMES, EPAS1, ERF, ERG, ESR1, ESR2, ESRRA, ESRRB, ESRRG, ESX1, ETS1, ETS2, ETV1, ETV2, ETV3, ETV3L, ETV4, ETV5, ETV6, ETV7, EVX1, EVX2, FBXL19, FERD3L, FEV, FEZF1, FEZF2, FIGLA, FLI1, FOS, FOSB, FOSL1, FOSL2, FOXA1, FOXA2, FOXA3, FOXB1, FOXB2, FOXC1, FOXC2, FOXD1, FOXD2, FOXD3, FOXD4, FOXD4L1, FOXD4L3, FOXD4L4, FOXD4L5, FOXD4L6, FOXE1, FOXE3, FOXF1, FOXF2, FOXG1, FOXH1, FOXI1, FOXI2, FOXI3, FOXJ1, FOXJ2, FOXJ3, FOXK1, FOXK2, FOXL1, FOXL2, FOXM1, FOXN1, FOXN2, FOXN3, FOXN4, FOXO1, FOXO3, FOXO4, FOXO6, FOXP1, FOXP2, FOXP3, FOXP4, FOXQ1, FOXR1, FOXR2, FOXS1, GABPA, GATA1, GATA2, GATA3, GATA4, GATA5, GATA6, GBX1, GBX2, GCM1, GCM2, GFI1, GFI1B, GLI1, GLI2, GLI3, GLI4, GLIS1, GLIS2, GLIS3, GMEB1, GMEB2, GRHL1, GRHL2, GSC, GSC2, GSX1, GSX2, GTF3A, HAND1, HAND2, HBP1, HDX, HES1, HES2, HES4, HES5, HES6, HES7, HESX1, HEY1, HEY2, HEYL, HHEX, HIC1, HIC2, HIF1A, HINFP, HLF, HLX, HMBOX1, HMG20A, HMG20B, HMGA1, HMGA2, HMX1, HMX2, HMX3, HNF1A, HNF1B, HNF4A, HNF4G, HOMEZ, HOXA1, HOXA10, HOXA11, HOXA13, HOXA2, HOXA3, HOXA4, HOXA5, HOXA6, HOXA7, HOXA9, HOXB1, HOXB13, HOXB2, HOXB3, HOXB4, HOXB5, HOXB6, HOXB7, HOXB8, HOXB9, HOXC10, HOXC11, HOXC12, HOXC13, HOXC4, HOXC5, HOXC6, HOXC8, HOXC9, HOXD1, HOXD10, HOXD11, HOXD12, HOXD13, HOXD3, HOXD4, HOXD8, HOXD9, HSF1, HSF2, HSF4, HSF5, HSFX1, HSFX2, HSFY1, HSFY2, IKZF1, IKZF2, IKZF3, INSM1, IRF1, IRF2, IRF3, IRF4, IRF5, IRF6, IRF7, IRF8, IRF9, IRX1, IRX2, IRX3, IRX4, IRX5, IRX6, ISL1, ISL2, ISX, JDP2, JRKL, JUN, JUNB, JUND, KDM2A, KDM2B, KLF1, KLF10, KLF11, KLF12, KLF13, KLF14, KLF15, KLF16, KLF17, KLF2, KLF3, KLF4, KLF5, KLF6, KLF7, KLF8, KLF9, KMT2A, LBX1, LBX2, LCOR, LCORL, LEF1, LHX1, LHX2, LHX3, LHX4, LHX5, LHX6, LHX8, LHX9, LIN28A, LIN28B, LIN54, LMX1A, LMX1B, LYL1, MAF, MAFA, MAFB, MAFF, MAFG, MAFK, MAX, MAZ, MBD2, MBNL2, MECOM, MECP2, MEF2A, MEF2B, MEF2C, MEF2D, MEIS1, MEIS2, MEIS3, MEOX1, MEOX2, MESP1, MESP2, MGA, MITF, MIXL1, MLX, MLXIP, MLXIPL, MNT, MNX1, MSANTD3, MSC, MSGN1, MSX1, MSX2, MTF1, MTF2, MXD1, MXI1, MYB, MYBL1, MYBL2, MYC, MYCN, MYF5, MYF6, MYNN, MYOD1, MYOG, MYPOP, MYRF, MYT1L, MZF1, NAIF1, NANOG, NANOGP8, NEUROD1, NEUROD2, NEUROD4, NEUROD6, NEUROG1, NEUROG2, NEUROG3, NFAT5, NFATC1, NFATC2, NFATC3, NFATC4, NFE2, NFE2L1, NFE2L2, NFE2L3, NFIA, NFIB, NFIC, NFIL3, NFIX, NFKB1, NFKB2, NFYA, NFYB, NFYC, NHLH1, NHLH2, NOBOX, NOTO, NPAS2, NR1D1, NR1D2, NR1H2, NR1H3, NR1H4, NR1I2, NR1I3, NR2C1, NR2C2, NR2E1, NR2E3, NR2F1, NR2F2, NR2F6, NR3C1, NR3C2, NR4A1, NR4A2, NR4A3, NR5A1, NR5A2, NR6A1, NRF1, NRL, OLIG1, OLIG2, OLIG3, ONECUT1, ONECUT2, ONECUT3, OSR1, OSR2, OTP, OTX1, OTX2, OVOL1, OVOL2, PATZ1, PAX1, PAX2, PAX3, PAX4, PAX5, PAX6, PAX7, PAX8, PAX9, PBX1, PBX2, PBX3, PBX4, PDX1, PGR, PHF1, PHOX2A, PHOX2B, PITX1, PITX2, PITX3, PKNOX1, PKNOX2, PLAG1, PLAGL1, PLAGL2, POGK, POU1F1, POU2F1, POU2F2, POU2F3, POU3F1, POU3F2, POU3F3, POU3F4, POU4F1, POU4F2, POU4F3, POU5F1, POU5F1B, POU6F1, POU6F2, PPARA, PPARD, PPARG, PRDM1, PRDM14, PRDM4, PRDM5, PRDM6, PRDM9, PROP1, PROX1, PROX2, PRRX1, PRRX2, PTF1A, RARA, RARB, RARG, RAX, RAX2, RBAK, RBPJ, RBPJL, REL, RELA, RELB, REST, RFX1, RFX2, RFX3, RFX4, RFX5, RFX6, RFX7, RFX8, RHOXF1, RHOXF2, RHOXF2B, RORA, RORB, RORC, RREB1, RUNX1, RUNX2, RUNX3, RXRA, RXRB, RXRG, SALL4, SCRT1, SCRT2, SEBOX, SHOX, SHOX2, SIX1, SIX2, SIX3, SIX4, SIX5, SIX6, SKOR1, SKOR2, SMAD1, SMAD3, SMAD4, SMAD5, SMAD9, SNAI1, SNAI2, SNAI3, SOHLH2, SOX1, SOX10, SOX11, SOX12, SOX13, SOX14, SOX15, SOX17, SOX18, SOX2, SOX21, SOX3, SOX30, SOX4, SOX5, SOX6, SOX7, SOX8, SOX9, SP1, SP2, SP3, SP4, SP5, SP6, SP7, SP8, SP9, SPDEF, SPI1, SPIB, SPIC, SPZ1, SREBF1, SREBF2, SRF, SRY, ST18, STAT1, STAT2, STAT3, STAT4, STAT5A, STAT5B, STAT6, TAL1, TAL2, TBP, TBPL2, TBR1, TBX1, TBX10, TBX15, TBX18, TBX19, TBX2, TBX20, TBX21, TBX22, TBX3, TBX4, TBX5, TBX6, TBXT, TCF12, TCF21, TCF3, TCF4, TCF7, TCF7L1, TCF7L2, TCFL5, TEAD1, TEAD2, TEAD3, TEAD4, TEF, TERF2, TET1, TET3, TFAP2A, TFAP2B, TFAP2C, TFAP2D, TFAP2E, TFAP4, TFCP2, TFCP2L1, TFDP1, TFDP2, TFDP3, TFE3, TFEB, TFEC, TGIF1, TGIF2, TGIF2LX, TGIF2LY, THAP1, THAP11, THAP12, THRA, THRB, TIGD1, TIGD2, TIGD6, TLX1, TLX2, TLX3, TOPORS, TP53, TP63, TP73, TPRX1, TRPS1, TWIST1, TWIST2, UBP1, UNCX, USF1, USF2, VAX1, VAX2, VDR, VENTX, VEZF1, VSX1, VSX2, WT1, XBP1, XPA, YBX1, YBX2, YBX3, YY1, YY2, ZBED1, ZBTB1, ZBTB12, ZBTB14, ZBTB17, ZBTB18, ZBTB2, ZBTB20, ZBTB22, ZBTB26, ZBTB3, ZBTB32, ZBTB33, ZBTB37, ZBTB42, ZBTB43, ZBTB44, ZBTB45, ZBTB48, ZBTB49, ZBTB6, ZBTB7A, ZBTB7B, ZBTB7C, ZEB1, ZEB2, ZFHX2, ZFHX3, ZFP1, ZFP14, ZFP28, ZFP3, ZFP41, ZFP42, ZFP57, ZFP64, ZFP69, ZFP69B, ZFP82, ZFP90, ZFX, ZFY, ZHX1, ZIC1, ZIC2, ZIC3, ZIC4, ZIC5, ZIK1, ZIM2, ZIM3, ZKSCAN1, ZKSCAN2, ZKSCAN3, ZKSCAN5, ZKSCAN7, ZNF10, ZNF100, ZNF101, ZNF114, ZNF12, ZNF121, ZNF124, ZNF132, ZNF133, ZNF134, ZNF135, ZNF136, ZNF140, ZNF141, ZNF143, ZNF146, ZNF154, ZNF157, ZNF16, ZNF169, ZNF17, ZNF174, ZNF175, ZNF177, ZNF18, ZNF180, ZNF181, ZNF182, ZNF184, ZNF189, ZNF19, ZNF197, ZNF2, ZNF200, ZNF202, ZNF205, ZNF211, ZNF212, ZNF213, ZNF214, ZNF22, ZNF222, ZNF223, ZNF224, ZNF225, ZNF23, ZNF232, ZNF235, ZNF24, ZNF248, ZNF25, ZNF250, ZNF254, ZNF257, ZNF26, ZNF260, ZNF263, ZNF264, ZNF266, ZNF267, ZNF273, ZNF274, ZNF276, ZNF28, ZNF280A, ZNF281, ZNF282, ZNF283, ZNF284, ZNF285, ZNF287, ZNF296, ZNF3, ZNF30, ZNF300, ZNF302, ZNF304, ZNF311, ZNF317, ZNF32, ZNF320, ZNF322, ZNF324, ZNF324B, ZNF329, ZNF331, ZNF333, ZNF334, ZNF335, ZNF337, ZNF33A, ZNF33B, ZNF34, ZNF341, ZNF343, ZNF345, ZNF35, ZNF350, ZNF354A, ZNF354B, ZNF354C, ZNF37A, ZNF382, ZNF383, ZNF384, ZNF385D, ZNF394, ZNF396, ZNF398, ZNF41, ZNF410, ZNF415, ZNF416, ZNF417, ZNF418, ZNF419, ZNF423, ZNF425, ZNF429, ZNF430, ZNF431, ZNF432, ZNF433, ZNF436, ZNF439, ZNF44, ZNF440, ZNF441, ZNF442, ZNF443, ZNF444, ZNF445, ZNF449, ZNF45, ZNF454, ZNF460, ZNF467, ZNF468, ZNF479, ZNF480, ZNF483, ZNF484, ZNF485, ZNF486, ZNF487, ZNF490, ZNF492, ZNF496, ZNF501, ZNF502, ZNF506, ZNF513, ZNF519, ZNF524, ZNF525, ZNF527, ZNF528, ZNF529, ZNF530, ZNF534, ZNF540, ZNF543, ZNF547, ZNF548, ZNF549, ZNF550, ZNF552, ZNF554, ZNF555, ZNF557, ZNF558, ZNF561, ZNF562, ZNF563, ZNF564, ZNF565, ZNF566, ZNF567, ZNF570, ZNF571, ZNF573, ZNF574, ZNF580, ZNF582, ZNF584, ZNF585A, ZNF586, ZNF587, ZNF594, ZNF595, ZNF596, ZNF597, ZNF605, ZNF610, ZNF611, ZNF613, ZNF614, ZNF615, ZNF616, ZNF619, ZNF620, ZNF621, ZNF626, ZNF627, ZNF641, ZNF649, ZNF652, ZNF653, ZNF655, ZNF660, ZNF662, ZNF667, ZNF669, ZNF671, ZNF674, ZNF675, ZNF677, ZNF680, ZNF681, ZNF682, ZNF684, ZNF69, ZNF691, ZNF692, ZNF695, ZNF7, ZNF701, ZNF704, ZNF705G, ZNF707, ZNF708, ZNF71, ZNF711, ZNF713, ZNF714, ZNF716, ZNF730, ZNF736, ZNF737, ZNF74, ZNF740, ZNF749, ZNF75A, ZNF75D, ZNF76, ZNF764, ZNF765, ZNF766, ZNF768, ZNF77, ZNF770, ZNF771, ZNF774, ZNF776, ZNF777, ZNF778, ZNF780A, ZNF782, ZNF783, ZNF784, ZNF785, ZNF786, ZNF787, ZNF789, ZNF79, ZNF790, ZNF791, ZNF792, ZNF793, ZNF799, ZNF8, ZNF805, ZNF808, ZNF81, ZNF816, ZNF821, ZNF823, ZNF84, ZNF846, ZNF85, ZNF860, ZNF875, ZNF879, ZNF880, ZNF891, ZNF90, ZNF93, ZNF98, ZSCAN1, ZSCAN16, ZSCAN22, ZSCAN23, ZSCAN26, ZSCAN29, ZSCAN30, ZSCAN31, ZSCAN4, ZSCAN5A, ZSCAN5C, ZSCAN9, ZZZ3
Column: 41588_2026_2751_MOESM4_ESM.xlsx-Table_S16_-_AP1_linked_peaks-Supplementary_Table_16_Over-enrichment_motif_analysis_for_peaks_linked_with_AP-1_genes; 41588_2026_2751_MOESM4_ESM.xlsx-Table_S16_-_SPI1_linked_peaks-Supplementary_Table_16_Over-enrichment_motif_analysis_for_peaks_linked_with_SPI1_gene

Paper: PMC13754601 (part 6 of 19)
